Paper: PMC1534058
Source: Rummagene, which extracts columns of genes from supplementary tables. Genes are given as human symbols even where the study used another organism, and not in the table's order.

Column: 1471-2407-6-173.nxml--Gene
Caption: were chosen. Descriptions and dbSNP identifiers of the polymorphisms selected are shown on Table **1**  Description of single nucleotide polymorphisms examined in the progression of BBD to breast cancerCOMTCYP1A1CYP1B1ESR1ESR2
Genes (5): COMT, CYP1B1, ESR1, ESR2, CYP1A1
